Paper: PMC11528192
Source: Rummagene, which extracts columns of genes from supplementary tables. Genes are given as human symbols even where the study used another organism, and not in the table's order.

Column: bcd-23-0208.nxml-Table_2-Gene
Genes (21): ATM BARD1 BLM BRCA1 BRCA2 BRIP1 CDKN2A CHEK2 DDX41 MLH1 MRE11 MSH2 MSH6 PALB2 PMS2 POT1 RAD50 RAD51C RAD51D TP53 XRCC2

Column: bcd-23-0208_supplementary_table_4_suppst4.xlsx-Supplementary_Table_4-Unnamed_1
Genes (29): ALK APC BLM CHEK2 CTC1 ERCC2 ERCC3 FANCA FANCC FANCD2 FANCI FANCL FANCM HOXB13 KLC3 MAX MITF MSH3 MUTYH NBN NF1 NTHL1 POLH RECQL4 RTEL1 SDHA SDHD SLX4 XPC

Column: bcd-23-0208_supplementary_table_10_suppst10.xlsx-Supplementary_Table_10-Unnamed_1
Genes (106): AIP ALK APC ATM AXIN2 BAP1 BARD1 BLM BMPR1A BRCA1 BRCA2 BRIP1 CDC73 CDH1 CDK4 CDKN1B CDKN1C CDKN2A CEBPA CHEK2 CTC1 DDB2 DICER1 DIS3L2 DKC1 EGFR EPCAM ERCC2 ERCC3 ERCC4 ERCC5 FANCA FANCB FANCC FANCD2 FANCE FANCF FANCG FANCI FANCL FANCM FH FLCN GATA2 GPC3 GREM1 HOXB13 HRAS KIT MAX MEN1 MET MITF MLH1 MRE11 MSH2 MSH3 MSH6 MUTYH NBN NF1 NF2 NHP2 NOP10 NTHL1 PALB2 PDGFRA PHOX2B PMS2 POLD1 POLE POLH POT1 PRKAR1A PTCH1 PTEN RAD50 RAD51C RAD51D RB1 RECQL4 RET RTEL1 RUNX1 SDHA SDHAF2 SDHB SDHC SDHD SLX4 SMAD4 SMARCA4 SMARCB1 STK11 SUFU TERT TINF2 TMEM127 TP53 TSC1 TSC2 VHL WT1 XPA XPC XRCC2
